Source: Rummagene, which extracts columns of genes from supplementary tables. Genes are given as human symbols even where the study used another organism, and not in the table's order.

Genes (7): SEMA3A, SEMA3C, SEMA3D, SEMA3E, SEMA5A, SEMA6A, SEMA6D
Column: JAH3-7-e008853.nxml--Semaphorins
Caption: on other model systems including cell culture, zebrafish, and chicken studies (summarized in Table **2**)  Summary of Functions of Different Semaphorins During Cardiovascular DevelopmentSEMA3ASEMA3CSEMA3DSEMA3ESEMA5ASEMA6ASEMA6D

Paper: PMC6015364
